Source: Rummagene, which extracts columns of genes from supplementary tables. Genes are given as human symbols even where the study used another organism, and not in the table's order.

Genes (89): ALDH3B1, APOC1, APOL1, ATP1B2, C1QL1, CA10, CA12, CD14, CD200, CD58, CD59, CD72, CHI3L2, CHIT1, CLPS, CNP, CNTN2, COL3A1, COL6A3, COMT, CPXM1, CPZ, CRIPTO, CSK, DAPK2, DCLK1, EGLN1, ESM1, FCN1, FGL1, FLT4, FMOD, GGPS1, GHR, GP1BA, GPNMB, IL1R1, IL1RN, INSR, LDHB, LEAP2, LGR4, LILRA5, MAP3K3, MAPKAPK2, MARK3, MATN3, METAP1, MIF, MMP16, MMP7, MPO, NOTCH1, NPNT, NQO1, NRP1, NTM, NTRK3, OGN, OMG, OXT, P4HB, PAK4, PDE5A, PKLR, PLG, PPIC, PPIL1, PRCP, PXDN, PZP, SECTM1, SELP, SERPINB1, SERPING1, SIGLEC1, SLAMF7, SMOC1, SPARCL1, SPINK4, STAT3, TAC1, TEK, TG, TGFBI, TGFBR3, TLL1, TSG101, ULK3
Column: 40662_2025_442_MOESM2_ESM.xlsx-Sheet1-Additional_File_2_Table_S2_The_proteome-wide_Mendelian_randomization_analysis_in_the_discovery_sample

Genes (5): CPXM1, CPZ, FLT4, INSR, PXDN
Column: 40662_2025_442_MOESM3_ESM.pdf-0-TG

Genes (5): FLT4, INSR, OMG, PXDN, TG
Column: 40662_2025_442_MOESM4_ESM.pdf-0-CPXM1

Paper: PMC12243406
